Paper: PMC12775896
Gene lists read by software from the paper's tables and supplementary files (Rummagene). Names were converted to human gene symbols, whatever the organism studied; row order is not kept.

Column: TMI-31-58-s001.docx-9-Section_3_Pesquisa_socioeconômica_e_demográfica_Selecione_as_respostas_que_se_referem_a_você
Genes (12): BBS9, C12orf57, C2, C3, C4A, C5, C6, C7, C9, PLAC8, SUPT20H, TBL1XR1
